Paper: PMC9666564 (part 2 of 2)
Gene lists read by software from the paper's tables and supplementary files (Rummagene). Names were converted to human gene symbols, whatever the organism studied; row order is not kept.

Column: NIHMS1800033-supplement-Supplementary_Table_2.xlsx-CTQ_total_vs_Pregnancy_EPDS-Associated_gene_name
Caption: of these variables that are observed clinically45,46. Of 160 pathways identified in infants (see **Supplementary Table 2**)
Genes (1758): AACS, AADAC, AADAT, AAGAB, AAMDC, AANAT, ABCA12, ABCA8, ABCB10, ABCD3, ABHD12, ABHD2, ABO, ABTB1, ACHE, ACKR3, ACP4, ACSBG1, ACSF3, ACSL3, ACSS3, ACTG1, ACTL6B, ACTL7B, ACTN4, ACTR3B, ACTR3C, ACTRT2, ACVR1B, ADAM8, ADAMTS17, ADAP1, ADAR, ADCK1, ADCK2, ADCK5, ADCY5, ADGRB1, ADGRG1, ADGRG7, ADGRL3, ADGRL4, ADPGK, ADRB2, ADRB3, ADRM1, AGA, AGAP1, AGAP3, AGAP5, AGBL3, AGBL4, AGL, AGPAT3, AGPAT4, AHCTF1, AHNAK2, AIP, AIRE, AKAP1, AKAP11, AKIRIN1, AKR1B1, ALDH1A3, ALDH3B2, ALKBH2, ALX1, AMD1, ANAPC10, ANAPC7, ANHX, ANKK1, ANKLE2, ANKMY1, ANKRD13B, ANKRD33, ANKRD63, ANKRD66, ANO1, ANO7, ANXA5, AOC1, AP3B2, AP3M2, AP3S2, AP5B1, APBB3, APOBEC4, APOC3, APOD, ARC, ARF1, ARFIP1, ARHGAP20, ARHGAP39, ARHGDIA, ARHGEF1, ARHGEF16, ARHGEF17, ARHGEF4, ARHGEF5, ARIH1, ARL2BP, ARL6, ARMC10, ARMC9, ARPC5L, ARRDC3, ARRDC4, ASB6, ASB7, ASCL4, ASIC4, ASIC5, ASNS, ASPG, ASS1, ATE1, ATF3, ATF4, ATG4B, ATIC, ATP11A, ATP5MF, ATP6V0A4, ATP6V1G3, AXIN2, B3GAT1, B3GNT5, B4GALNT2, BACE1, BAHCC1, BANF1, BANP, BARHL1, BARHL2, BATF3, BAX, BBLN, BBS10, BBS7, BCAR1, BCL11B, BCLAF1, BCS1L, BDH1, BDKRB1, BEND5, BET1, BFSP2, BHMT, BICRA, BIN1, BLVRA, BMP7, BMS1, BOD1, BOD1L2, BOK, BPTF, BRD1, BRD3, BRSK1, BTAF1, BTBD16, BTLA, C11orf65, C11orf87, C12orf76, C14orf180, C15orf62, C16orf54, C16orf78, C19orf25, C19orf33, C19orf47, C19orf84, C1QTNF1, C1QTNF5, C1orf116, C2CD2L, C2CD4D, C2orf80, C3orf80, C5AR2, C7orf33, C8orf76, C9orf40, CABP2, CACNA1B, CACNA1E, CACNA1I, CACNA2D3, CACNG1, CACNG4, CACNG5, CACNG7, CACNG8, CALB2, CALHM2, CALM1, CALY, CAMK2B, CAMK2D, CAMKK2, CAPN9, CAPNS2, CARD8, CASKIN2, CASP5, CASP6, CASZ1, CATSPERB, CATSPERT, CBFA2T3, CBR4, CBS, CBX2, CBX4, CBX6, CBX7, CBX8, CBY3, CCDC125, CCDC154, CCDC182, CCDC186, CCDC197, CCDC43, CCDC57, CCDC60, CCDC63, CCDC68, CCDC81, CCDC90B, CCDC92, CCL26, CCNB1, CCND1, CCNG1, CCNI2, CCNT2, CCR10, CCR3, CCR6, CD22, CD226, CD276, CD7, CD9, CDC25C, CDC42, CDC42BPA, CDC42BPB, CDC42EP5, CDC42SE1, CDH13, CDH22, CDH4, CDH6, CDH8, CDK14, CDK2AP1, CDK2AP2, CDK5R1, CDK5RAP2, CDKN1C, CDON, CDX1, CDYL2, CEACAM20, CEACAM3, CEACAM6, CEBPB, CEBPG, CELF3, CELF4, CELSR1, CENPO, CEP164, CEP170B, CEP295NL, CERCAM, CERS4, CES3, CES5A, CFAP100, CFAP20, CFAP298, CFAP410, CFAP46, CFAP73, CFL1, CHD1L, CHD5, CHDH, CHEK1, CHFR, CHGA, CHI3L2, CHKA, CHMP4B, CHMP6, CHPF2, CHRAC1, CHRM2, CHRNA4, CHRNA5, CHST15, CHST2, CHSY3, CIB4, CIMAP1B, CKAP4, CLASRP, CLCN3, CLDN14, CLDN18, CLIP3, CLMN, CLMP, CLTB, CMTM3, CNIH4, CNOT3, CNOT8, CNTN2, CNTN5, CNTNAP2, COA6, COG8, COL18A1, COL19A1, COL20A1, COL22A1, COL23A1, COL4A4, COL6A1, COL6A2, COL9A3, COPS8, COQ8A, COX20, COX4I2, COX6B1, CP, CPLX2, CPNE5, CPQ, CPT1A, CPXM2, CRB1, CRISPLD1, CRYAA, CRYGA, CRYGN, CSF1, CSGALNACT1, CSK, CSMD3, CSNK1E, CSNK1G3, CTAGE1, CTBP2, CTDP1, CTRB1, CTRC, CTSE, CTSO, CTTN, CTTNBP2NL, CUEDC1, CUL1, CUX1, CUX2, CWF19L2, CXCL12, CXXC5, CYB5R1, CYBA, CYP11B2, CYP27C1, CYP2A6, CYP2B6, CYP2C18, CYP2D7, CYP2F1, CYSRT1, CYTH1, CYTH2, CYTH3, DAAM1, DAB2IP, DACT2, DAGLB, DAOA, DBF4B, DBNDD1, DCAKD, DCC, DCLK2, DCST1, DCSTAMP, DCTD, DCUN1D2, DCXR, DDAH1, DEDD2, DEFB131A, DEGS2, DENND11, DENND1B, DENND2A, DENND3, DEPDC1, DESI2, DET1, DFFA, DGKG, DGKH, DHFR, DIDO1, DIO3, DIP2A, DIPK2A, DIXDC1, DLD, DLG1, DLG2, DLL4, DMPK, DMRTA2, DNAI2, DNAJA2, DNAJB1, DNAJB13, DNAJB6, DNAJC28, DNLZ, DOCK1, DORIP1, DPF2, DPP4, DPP6, DPP7, DPYSL4, DR1, DSCAML1, DST, DTNB, DTYMK, DYNC1H1, DYNC2I1, DYNC2I2, E2F7, EBF1, EBF4, EDARADD, EDIL3, EDRF1, EFCAB9, EFHD2, EFNA3, EFNB2, EFR3A, EGFL7, EGFLAM, EHD2, EHMT1, EIF1, EIF4A2, EIF4B, EIF4E3, EIF4EBP1, EIF4G1, ELF3, ELK3, ELOVL5, ELOVL6, EML2, EML6, EMX2, ENDOV, ENGASE, ENPP6, ENPP7, ENTREP3, EP400, EPB41L4A, EPC2, EPHA2, EPHB1, EPN1, EPO, EPPK1, EPS8L1, ERC2, ERCC1, ERCC4, ERCC5, ERFE, ERVV-1, ESPNL, ETHE1, ETV5, ETV6, EVX2, EXD3, EYA1, EYA4, F11, FAF2, FAIM2, FAM120B, FAM131B, FAM135B, FAM174B, FAM184A, FAM217B, FAM241A, FAM53B, FAM78A, FANCA, FANCC, FAR1, FASN, FAT3, FAXC, FBF1, FBL, FBLN5, FBLN7, FBXL19, FBXO31, FBXO38, FBXW5, FCGR2A, FCGR3B, FCGRT, FGB, FGF12, FGF14, FGF18, FGF3, FGFR2, FGL2, FHDC1, FHIP2A, FHOD1, FIBCD1, FIBP, FLRT2, FLT4, FMN1, FMO1, FMOD, FN3KRP, FNBP1L, FNDC10, FNDC3A, FOXD4L4, FOXD4L5, FOXH1, FOXJ1, FOXL1, FOXN2, FOXN4, FOXP2, FRAS1, FREM3, FRG1, FRMD1, FSCB, FSCN1, FSTL1, FSTL4, FXYD6-FXYD2, FYRD1, FZD5, GABRG2, GADD45A, GAL, GALNT11, GALNT2, GALNT3, GALNT7, GALNT9, GAP43, GAPVD1, GARIN5A, GAS6, GATA5, GATD3, GBGT1, GBX2, GC, GDF9, GDPD5, GET1, GET4, GFRA2, GFY, GGA2, GIGYF1, GIMAP8, GINS2, GINS3, GIT2, GJA1, GJA5, GJD3, GLB1L2, GLCE, GLI2, GLRA1, GLRX2, GLRX3, GLRX5, GLT1D1, GMEB2, GMIP, GMPR, GNAO1, GNB2, GNB4, GNG4, GNGT2, GOLGA6L9, GOPC, GORASP2, GP6, GPATCH2, GPATCH8, GPBAR1, GPC1, GPC5, GPCPD1, GPD2, GPLD1, GPR107, GPR132, GPR137B, GPR149, GPR160, GPR31, GPR52, GPR55, GPR68, GPR83, GPRIN1, GPT2, GRAMD1A, GRAMD1C, GRAMD4, GRIK2, GRIK4, GRIN2C, GRIN3A, GRK2, GRK5, GRM4, GRTP1, GSC, GSDMD, GSE1, GTF2IRD2B, GTPBP10, GUCY1A2, GULP1, GYPC, H1-8, H2AC25, H4C11, HAAO, HAND1, HAPLN1, HAS1, HBS1L, HCN4, HDAC4, HDGFL2, HECTD1, HECW1, HEG1, HELT, HELZ2, HERC3, HES1, HEXB, HEXIM1, HEXIM2, HGH1, HHAT, HHIPL2, HID1, HIKESHI, HILPDA, HINT1, HIP1R, HIPK4, HIVEP2, HLF, HMBS, HMSD, HNF1B, HNRNPD, HOGA1, HRC, HRK, HSBP1L1, HSD3B7, HSPA6, HSPA8, HSPB1, HSPBP1, HTR7, HTRA1, ICA1L, IDH2, IDO1, IFNL2, IFT54, IFT70A, IGFBP7, IGSF10, IGSF11, IGSF9, IKBKE, IKZF2, IKZF5, IL10, IL15, IL17C, IL17REL, IL40, ING5, INHBB, INPP5A, INPPL1, INSIG1, INSYN2A, INTS7, INTU, IRF2BP1, IRF3, IRF5, IRF6, IRF8, IRX5, IRX6, ISG20, ITGA9, ITPRID2, ITPRIP, ITSN2, IZUMO2, JAG2, JAKMIP3, JAM3, JMJD4, JPH3, KAT6B, KATNAL1, KBTBD8, KCNA10, KCNAB1, KCNB1, KCNG2, KCNH1, KCNH2, KCNH4, KCNH7, KCNIP3, KCNJ1, KCNK5, KCNK9, KCNMB2, KCNN1, KCNN2, KCNQ3, KCNT1, KCNT2, KCTD10, KCTD14, KCTD15, KCTD17, KDELR3, KDM2A, KDM4B, KDM8, KDSR, KHDC1, KHDC1L, KIAA0040, KIAA2013, KIF13A, KIF1A, KIF26A, KIF26B, KIF4B, KIF5C, KIFC3, KIRREL1, KITLG, KLF13, KLHDC4, KLHDC7B, KLHL30, KLK13, KLK5, KLK6, KLK7, KLKB1, KMT2C, KPNA5, KRT2, KRT76, KRTAP5-10, KRTAP5-7, KYNU, L1TD1, LAMC1, LANCL2, LARP4, LBR, LCN8, LCN9, LCORL, LCP2, LDAF1, LDLRAD4, LEMD2, LENG1, LENG8, LENG9, LGR6, LHPP, LHX2, LHX3, LHX5, LILRA3, LILRB1, LILRB2, LILRB3, LIN28B, LIN37, LIPH, LMAN1, LMBRD1, LMO1, LONP2, LPGAT1, LRCOL1, LRFN1, LRP2, LRRC17, LRRC34, LRRC38, LRRC4B, LRRC8C, LRRFIP1, LRRK1, LRRN2, LRTM1, LTBP3, LY6H, LY96, LYPD1, LZTS2, MAB21L4, MACROH2A1, MAD2L1, MAF, MAFB, MAGEF1, MAGI1, MAMDC4, MAML1, MAML3, MAMSTR, MAN1A2, MAP1B, MAP1LC3A, MAP1LC3B2, MAP1LC3C, MAP2K5, MAPK11, MAPK8IP2, MAPKAP1, MARCHF4, MB21D2, MBNL1, MBNL2, MBOAT1, MBP, MC3R, MCC, MDH2, MDM4, ME2, MED13, MED28, MED29, MEF2A, MEF2D, MEIS2, MEIS3, MEPE, MESP1, MESP2, METRNL, MEX3A, MFSD6, MGAT1, MGAT3, MGAT4C, MGMT, MIA3, MIER1, MIIP, MIXL1, MKI67, MKLN1, MKRN1, MKRN2, MLEC, MLPH, MMD, MME, MMP7, MN1, MNX1, MOK, MOS, MOV10, MOV10L1, MRC2, MRGBP, MRGPRG, MROH1, MROH5, MRPL38, MRPL41, MRPS11, MRPS14, MRPS21, MRPS22, MRTFB, MSX2, MTFR1, MTG1, MTMR4, MTNR1A, MTNR1B, MTR, MTSS2, MTTP, MUC1, MUC20, MUC4, MVP, MXI1, MYADM, MYADML2, MYBPH, MYEOV, MYG1, MYH14, MYH9, MYL10, MYMK, MYO18B, MYO5A, MYO5B, MYO7A, MYOF, MYOZ3, N4BP1, N4BP3, NAALADL2, NARS2, NAV3, NBPF15, NBPF6, NCALD, NCAN, NCEH1, NCOA3, NCOR2, NCS1, NDNF, NDRG4, NDUFAF8, NDUFC2, NECTIN1, NEDD4L, NEFH, NEO1, NEU4, NEURL1B, NEURL2, NFATC3, NFIA, NFKB1, NGLY1, NIBAN2, NIFK, NIPBL, NIT2, NKPD1, NKX2-3, NKX3-2, NLRP5, NLRP7, NMB, NMD3, NMT1, NMUR1, NMUR2, NNMT, NOB1, NOBOX, NOC4L, NOCT, NOL11, NOP16, NOPCHAP1, NOS1, NOSIP, NPAS1, NPBWR2, NPIPA7, NPPC, NPSR1, NPTX1, NPTX2, NPY1R, NPY5R, NR1D1, NR3C2, NR4A1, NR5A2, NRCAM, NRG3, NRTN, NRXN3, NSMCE3, NSMF, NT5C, NT5C2, NT5DC2, NTM, NUAK1, NUCKS1, NUCLEOLIN, NUDT14, NUDT18, NUMBL, NXPE4, NXPH2, OASL, OBP2A, OBSL1, OCA2, ODAD1, ODR4, OLIG3, OOEP, OPCML, OPN3, OPRM1, OR10J5, OR10P1, OR2G6, OR2M3, OR2V2, OR4F6, OR51S1, OR56A5, OR6C65, OR6Y1, OR8B3, OR9A2, OSBPL5, OSBPL7, OSCAR, OSMR, OSR2, OTOA, OTOS, OXR1, P2RX2, PACS2, PAFAH1B3, PAPSS2, PARD3, PARD6G, PARP12, PARP16, PARS2, PARVB, PARVG, PASK, PAWR, PAX2, PBX4, PCBP3, PCDHA12, PCDHA9, PCNT, PCOLCE2, PDAP1, PDCD5, PDE10A, PDE4B, PDE9A, PDGFB, PDGFC, PDHA2, PDK1, PDK4, PDLIM3, PDXK, PEX14, PEX2, PFKFB3, PFKP, PGAP4, PGBD2, PGBD5, PGM1, PGRMC2, PGS1, PHACTR2, PHB1, PHLDB1, PHOSPHO1, PHTF1, PHYHIP, PHYKPL, PID1, PIEZO2, PILRA, PIP, PIP5KL1, PITPNC1, PJA2, PKD1L2, PKP1, PLA2G15, PLAC8L1, PLBD2, PLD4, PLEC, PLEKHG1, PLEKHM3, PLK4, PLOD2, PLXNA2, PLXNB2, PML, PNLDC1, PNMA8B, PODXL, POFUT2, POGK, POLD1, POLG2, POLQ, POLR2B, POLR3A, POLR3GL, POLRMT, POMC, PON3, POP7, POU1F1, POU4F2, PPDPFL, PPFIA1, PPIF, PPM1N, PPP2R2B, PPP2R2D, PPP2R3A, PPP6R2, PPP6R3, PRC1, PRDM1, PRDM10, PRDM13, PRDM15, PRDM5, PRDM6, PRDX6, PREP, PREX1, PRG4, PRKAG2, PRKCZ, PRKG2, PRLH, PRLHR, PRMT2IP, PRMT7, PROP1, PROSER3, PRR29, PRR7, PRSS38, PRSS48, PSCA, PSD, PSG3, PSMA7, PSMB2, PSMC5, PSME3IP1, PTK2, PTK6, PTMA, PTP4A3, PTPA, PTPRB, PTPRN2, PTPRQ, PTPRR, PTPRT, PUF60, PUS1, PVRIG, PXMP2, PYCR3, PYGL, QKI, QRFP, QSOX2, QTGAL, RAB11FIP4, RAB19, RAB1B, RAB27B, RAB38, RAB3GAP2, RAB5A, RABIF, RAMP1, RANBP17, RAP1GDS1, RAP2A, RAP2B, RAPGEF1, RAPGEF4, RASA3, RASA4, RASAL2, RASGEF1C, RASSF5, RBFOX3, RBM25, RDH11, RELB, RELCH, RETN, RFC3, RFLNA, RFWD3, RFX4, RGL1, RGMA, RGPD6, RGS14, RHCG, RHOBTB2, RHOF, RIBC2, RIMBP2, RLBP1, RNASEH2C, RNF130, RNF14, RNF213, RNF44, RNGTT, ROBO3, RORC, RP1L1, RPE, RPL13, RPL28, RPL38, RPL8, RPP25, RPS13, RPS16, RPS29, RPS6KB2, RPS6KC1, RPTOR, RRAGC, RRP1, RSPH10B2, RTN2, RUFY1, RUFY4, RUNX2, RWDD4, RXRA, SALL3, SALL4, SAMD4B, SAP130, SAP30, SARDH, SART1, SBF1, SBK2, SCAPER, SCARB1, SCGB1A1, SCLT1, SCLY, SCN1B, SCN4B, SCN9A, SCRIB, SDHAF3, SDR42E1, SEC14L1, SEC16A, SEC22B, SEC23IP, SEC24D, SEC62, SEC63, SELENOO, SELENOV, SELPLG, SEMA3A, SENP8, SEPTIN9, SERP1, SERPINH1, SESN3, SETD4, SETD6, SEZ6L, SFPQ, SFSWAP, SH2B3, SH3BP1, SH3BP4, SH3GL3, SH3RF1, SHANK1, SHANK2, SHANK3, SHISA8, SHISAL1, SHKBP1, SHOC2, SHPRH, SIGLEC10, SIGLEC6, SIK1, SIK2, SIPA1L2, SIPA1L3, SKI, SLAMF9, SLC12A4, SLC12A5, SLC13A4, SLC15A1, SLC15A4, SLC16A10, SLC17A5, SLC18A2, SLC1A3, SLC20A2, SLC22A1, SLC22A31, SLC25A30, SLC25A47, SLC26A7, SLC27A4, SLC2A4RG, SLC2A6, SLC33A1, SLC33A2, SLC35F3, SLC36A1, SLC36A4, SLC39A11, SLC41A3, SLC45A1, SLC4A2, SLC66A2, SLC7A10, SLC7A5, SLC8A2, SLC9D1, SLCO2A1, SLCO4A1, SLCO5A1, SLIT1, SLITRK1, SLITRK3, SLN, SLURP1, SMAD2, SMAD6, SMAD7, SMARCD3, SMC2, SMCO1, SMIM21, SMIM23, SMIM29, SMIM8, SMNDC1, SMOC2, SMYD2, SMYD3, SNAI3, SNAPC4, SNORC, SNTG1, SNX31, SORCS1, SORCS3, SORT1, SOX18, SP1, SPAG17, SPATA33, SPATA4, SPATC1L, SPATS2L, SPDYE5, SPHK2, SPHKAP, SPIB, SPICE1, SPINK1, SPINK7, SPIRE2, SPOCK3, SPOPL, SPP2, SPPL3, SPRED2, SPRY2, SPTBN4, SPZ1, SQSTM1, SRPK1, SRPK2, SRRM3, SRSF11, SRSF6, SRSF9, SS18L1, SSB, SSH1, SSTR2, SSTR3, ST18, ST6GALNAC1, ST8SIA4, ST8SIA5, STAC, STARD13, STC2, STK24, STK25, STK3, STK32C, STK35, STMN2, STMN3, STOX2, STPG1, STRN4, STXBP1, STXBP6, SUGCT, SULF1, SULT4A1, SUMO1, SURF2, SURF4, SYBU, SYCP1, SYDE2, SYNE3, SYNJ2, SYNPO, SYNPO2, SYT14, SYT5, TAC1, TACC1, TACC2, TAFA5, TAMM41, TAS2R3, TBC1D12, TBC1D22A, TBC1D32, TBC1D9, TBKBP1, TBR1, TBX10, TBX15, TBX5, TCEA2, TCERG1, TCERG1L, TCF25, TCFL5, TCTN1, TDRD1, TECTB, TEF, TENM4, TENT4B, TENT5A, TESC, TEX19, TEX2, TEX22, TEX29, TEX44, TF, TFAP2C, TFB2M, TFF1, TFRC, THBS2, THEM6, THY1, TICRR, TIGD1, TIGD3, TIGIT, TIMM50, TLCD4, TLE3, TLK1, TLL1, TLR2, TLR3, TLX3, TM4SF4, TM9SF3, TMED3, TMED9, TMEM120A, TMEM132B, TMEM132D, TMEM134, TMEM178B, TMEM179, TMEM190, TMEM208, TMEM212, TMEM229A, TMEM255B, TMEM266, TMEM53, TMEM71, TMEM91, TMPRSS11A, TMPRSS5, TNFRSF6B, TNFRSF8, TNK2, TNNI1, TNNT1, TNNT2, TNRC6A, TOM1L1, TOMM40, TONSL, TOR1AIP2, TOR2A, TOR4A, TP53I3, TPP2, TRABD, TRAPPC9, TRH, TRIM17, TRIM2, TRIM24, TRIM28, TRIM29, TRIM33, TRIM47, TRIM56, TRIM67, TRIM74, TRIM8, TRMT61A, TRMU, TRPC6, TRPC7, TRPM2, TRPS1, TSKU, TSPAN10, TSPAN17, TSPAN2, TSPO, TSSK6, TTC16, TTC7B, TTLL12, TTLL2, TUBA3E, TUBGCP3, TUBGCP6, TUFT1, TULP4, TWIST2, TXN2, TXNIP, TXNL4A, TXNRD1, UBAC1, UBALD2, UBAP2L, UBASH3B, UBE2D3, UBE2E1, UBE2F, UBE2G2, UBE3C, UBE4A, UBLCP1, UBN2, UBTF, UBXN1, UCHL5, UFL1, ULK1, UNC13C, UNC45A, UNC93A, UPK3A, URB2, UROD, USF2, USP10, USP13, USP17L10, USP17L30, USP38, USP44, USP45, UTS2R, UVRAG, VAMP3, VAT1L, VAV2, VDAC1, VIPR2, VMA22, VPS11, VRK2, VSX2, VXN, WARS1, WARS2, WDR25, WDR26, WDR4, WDR49, WHAMM, WNT2B, WNT5A, WNT7B, WSB2, WWOX, XPNPEP1, XYLT1, YEATS2, YIF1A, YWHAZ, ZBBX, ZBED4, ZBP1, ZBTB43, ZBTB44, ZC3H12D, ZDHHC7, ZFC3H1, ZFHX3, ZFP36L1, ZFP36L2, ZFP41, ZFP42, ZFP64, ZFPM2, ZFYVE21, ZMAT3, ZMAT4, ZMIZ1, ZNF101, ZNF160, ZNF225, ZNF226, ZNF23, ZNF250, ZNF251, ZNF253, ZNF28, ZNF322, ZNF329, ZNF335, ZNF34, ZNF347, ZNF354B, ZNF354C, ZNF415, ZNF423, ZNF444, ZNF486, ZNF492, ZNF516, ZNF519, ZNF565, ZNF574, ZNF577, ZNF579, ZNF586, ZNF608, ZNF611, ZNF626, ZNF639, ZNF648, ZNF692, ZNF704, ZNF737, ZNF750, ZNF761, ZNF771, ZNF777, ZNF778, ZNF783, ZNF787, ZNF83, ZNF839, ZNF875, ZPLD1, ZSWIM9, ZZZ3

Column: NIHMS1800033-supplement-Supplementary_Table_2.xlsx-Pregnancy_EPDS_vs_ASQ_total-Associated_gene_name
Caption: of these variables that are observed clinically45,46. Of 160 pathways identified in infants (see **Supplementary Table 2**)
Genes (429): AACS, AASS, ABCC3, ABCC4, ABHD12B, ACOT11, ADAMTS2, ADARB1, ADCK2, ADCK5, ADGRG1, ADGRG3, AGAP3, AIF1L, ALDH2, AMFR, AMN, ANAPC10, ANKRD30BL, ANKRD45, ANO1, ANXA10, ARHGAP39, ARHGDIA, ARHGEF1, ASB18, ASB7, ASIC3, ATP13A1, ATP5MC1, ATP6V1C1, B3GALT1, B4GAT1, BAIAP2L1, BCHE, BDH1, BIN1, BMPR2, BRD3, BRF1, BRI3, BRSK1, BSND, C11orf24, C12orf42, C1QTNF5, C7orf25, C7orf33, C8orf76, CACNA1I, CACNG8, CADM3, CALN1, CAMK2D, CAMSAP1, CASP6, CBS, CCDC102B, CCDC197, CCDC47, CCDC92, CCNE1, CCNG1, CCNI2, CCNK, CCR6, CCS, CCSAP, CD55, CDH8, CELF3, CERKL, CHML, CHMP6, CHPF, CHRM3, CLMP, CMKLR1, CNOT6, CNPY1, COL27A1, CPT1A, CPXM2, CTDP1, CUEDC1, CWF19L2, CYP1B1, CYTH3, DAGLA, DARS2, DEFB131A, DEGS2, DENND11, DLG2, DNAJC5, DPF2, DPP6, DRAM1, DSCAML1, DTYMK, DYNC2H1, EDEM3, EEF1AKMT2, EIF4E3, EP400, ESPNL, EXOSC2, F3, FAM120B, FAM131B, FAM149A, FAM184A, FAM209A, FBLN7, FCHO2, FCN1, FEM1B, FGF19, FGFR2, FGFR4, FHIP1A, FIRRM, FLNC, FOXD4L5, FSTL5, FZD1, GABRB2, GABRG2, GAL, GALNT9, GAP43, GATD3, GBX2, GCSAML, GINS3, GLIPR1, GLT1D1, GMEB2, GNG8, GOLGA2, GP6, GPBAR1, GPRIN1, GPRIN3, GSTP1, H1-8, HADH, HAS1, HCN4, HELT, HERC6, HFM1, HHIPL2, HK3, HMGCS2, HNRNPAB, HNRNPD, HOGA1, HOXB3, HOXD3, HPS3, HPS6, HS6ST1, HSPA4, IKBKE, IL17REL, INAFM1, INPP4B, INTU, IRF1, ISM2, ISOC2, ITPRID2, JAKMIP3, JPH3, KBTBD3, KCNA10, KCNG2, KCNK9, KCNQ2, KDELR1, KIF12, KIF1A, KIRREL3, KITLG, KLHDC4, KLHDC7B, KLKB1, KRT2, KRTAP12-1, KRTAP5-10, KSR1, L1TD1, L3MBTL3, LAMC1, LENG9, LEPR, LHB, LHX5, LILRA3, LIMS2, LIN28B, LMX1A, LOC728743, LPAR2, LPGAT1, LRRFIP1, LRRN2, LTBP4, LY96, LZTS2, MACIR, MAP1LC3B2, MAPK4, MAPK9, MBP, MC3R, MCCC1, MCRIP1, MEI1, METRNL, MGMT, MIA3, MIER1, MIOX, MLEC, MOB1B, MOK, MRAS, MRFAP1, MRGBP, MRPL22, MRPL4, MSI2, MTR, MUC4, MYG1, MYO1E, N4BP3, NAMPT, NANOS1, NAV3, NCEH1, NCOR2, NEU2, NEUROD1, NFATC1, NFKB1, NOX5, NPS, NR4A1, NRARP, NRCAM, NRXN3, NSMAF, NTMT1, NUDT14, NUP35, OLIG3, OOEP, OR10G7, OR2T3, OR5C1, ORM2, OTOL1, P2RX2, P4HA3, PAK2, PASK, PCNT, PCOLCE2, PCSK6, PCSK7, PDGFB, PEAR1, PEBP1, PGAM5, PGBD2, PGRMC2, PICK1, PLEC, PLXNB2, PLXND1, PMEPA1, POLR1D, POU3F1, PPM1K, PPP1R12B, PRDM1, PRDM13, PRKAR1A, PRMT2IP, PRMT7, PROP1, PRR23E, PTGS2, PVRIG, RABGAP1L, RASA3, RASGEF1C, RASIP1, RBFA, RBMS1, RD3, REPIN1, RGS17, RGS7, RNF145, RNF7, RORA, RPL28, RPL38, RPS6KA2, RRAGC, RSPH1, RSPH10B, RXFP1, SACK1B, SBF1, SCAF1, SCLY, SENP5, SEPTIN9, SERPINF2, SF3B4, SFRP2, SHISA8, SIK1, SIM1, SKA1, SLC12A2, SLC13A2, SLC15A4, SLC17A7, SLC17A9, SLC22A31, SLC29A4, SLC2A2, SLC2A4RG, SLC35G2, SLC37A1, SLC45A4, SLC4A2, SLC9A9, SLITRK1, SMPDL3A, SNED1, SNRNP35, SNRPE, SNX9, SPATA19, SPATS2L, SPEG, SPOCK3, SPRY2, SRRM3, SSH2, ST13, STK24, STK25, STK38, STMN3, SWSAP1, SYCE1, SYT2, TAB1, TECTB, TEF, TERF2, TFB2M, TFEB, THAP11, THYN1, TIGD3, TIMM44, TLE3, TLR10, TLR5, TM2D3, TMC6, TMEM145, TRAPPC9, TRIM46, TRIM47, TRIM67, TRPC3, TRPM2, TSKU, TSNARE1, TSPAN5, TUBB3, TUBGCP6, TWIST2, TXNL4A, U2AF1, UBAC1, UBASH3B, UBE2C, UBE3C, UCHL5, UCK1, USP29, UTF1, VAV2, VIPR2, VMA22, VN1R5, VPS11, VPS35, WDR27, WDR73, WNT9A, WWOX, XIRP2, ZBTB32, ZFP64, ZKSCAN1, ZNF101, ZNF250, ZNF43, ZNF467, ZNF469, ZNF544, ZNF600, ZNF618, ZNF695, ZNF696, ZNF778, ZNF814
